Paper: PMC9632214
Gene lists read by software from the paper's tables and supplementary files (Rummagene). Names were converted to human gene symbols, whatever the organism studied; row order is not kept.

Column: FSN3-10-4080.nxml--Code
Caption: of genotypes can be determined by PCA scores and AMMI stability values (ASVs) (Table **4**)  Analysis of additive main effects and multiplicative interactions (AMMI) principal component axis scores and stability valuesG1G2G3G4G5G6G7G8G9G10G11
Genes (7): GPANK1 WHR1 C6orf47 PRB3 MSH5 CLIC1 BAG6
